Paper: PMC12141368
Gene lists read by software from the paper's tables and supplementary files (Rummagene). Names were converted to human gene symbols, whatever the organism studied; row order is not kept.

Column: 277_2025_6399_MOESM1_ESM.docx-0-ANKRD26
Genes (9): ASXL1, ASXL2, BCL11B, BCOR, BCORL1, BRAF, CALR, CBL, CCND3

Column: 277_2025_6399_MOESM1_ESM.docx-0-CDKN1B
Genes (9): CEBPA, CSF3R, CTCF, CUX1, DDX41, DHX15, DIS3, DNM2, DNMT3A

Column: 277_2025_6399_MOESM1_ESM.docx-0-EFL1
Genes (9): ELANE, EP300, ETV6, EZH2, FBXW7, FLT3, GATA1, GATA2, GNAS

Column: 277_2025_6399_MOESM1_ESM.docx-0-IDH1
Genes (9): IDH2, IKZF1, IKZF2, IKZF3, JAK1, JAK2, JAK3, KDM5C, KDM6A

Column: 277_2025_6399_MOESM1_ESM.docx-0-KIT
Genes (9): KMT2A, KMT2C, KMT2D, KRAS, MPL, MSH6, MYC, NF1, NOTCH1

Column: 277_2025_6399_MOESM1_ESM.docx-0-NPM1
Genes (9): NRAS, NT5C2, PAX5, PDGFRA, PDGFRB, PHF6, PPM1D, PRPF8, PTEN

Column: 277_2025_6399_MOESM1_ESM.docx-0-PTPN11
Genes (9): RAD21, RIT1, RUNX1, SBDS, SETBP1, SETD2, SF3B1, SMC1A, SMC3

Column: 277_2025_6399_MOESM1_ESM.docx-0-SOS1
Genes (8): SPI1, SRCAP, SRP72, SRSF2, STAG1, STAG2, STAT3, SUZ12

Column: 277_2025_6399_MOESM1_ESM.docx-0-TERT
Genes (6): TET2, TP53, U2AF1, WT1, ZEB2, ZRSR2
